Gene lists read by software from the paper's tables and supplementary files (Rummagene). Names were converted to human gene symbols, whatever the organism studied; row order is not kept.

Genes (22): CD14, APC, TIGIT, ADGRG1, PECAM1, CD69, CXCR5, CD38, THY1, IL7R, MCAM, FUT4, KLRB1, CCR7, CD27, FCGR3B, CD19, NCAM1, TNFRSF4, ENTPD1, PTPRC, CD4
Column: rmdopen-12-4-s003.xlsx-Antibodies-Unnamed_1

Paper: PMC13711588
